Paper: PMC7427103
Gene lists read by software from the paper's tables and supplementary files (Rummagene). Names were converted to human gene symbols, whatever the organism studied; row order is not kept.

Column: fimmu-11-01695.nxml--Antigen
Caption: and M. musculus indicated conservation—minimum of 56.8% (IFNγ) to a maximum of 95.8% (TNFα) (**Table 2**)  Comparison of A. cahirinus predicted peptide sequences used in cytokine analysisIL-1αIL-1βIL-2IL-4IL-5IL-6IL-10IL-12 p35IL-12 p40IL-17KCMCP-1MIP-1αRANTESGM-CSFIFNγTNFα
Genes (11): IL6, CCL3, IL17A, IL5, IL2, CXCL1, IL10, CCL5, IL4, CCL2, CSF2

Column: fimmu-11-01695.nxml--Peptide_ID
Genes (9): IL6, CCL2, IL17A, IL5, IL4, IL2, CALCA, CCL5, IL10

Column: Table_1.XLSX-FIGURE_2-IL-1a
Caption: its baseline, beginning 24 h (D1) after injury and over the next 20 days (**Figure S2A**)  Click here for additional data file
Genes (9): CCL2, CXCL1, IL17A, CCL3, IL6, IL2, CSF2, IL5, IL4
